Paper: PMC2519059
Source: Rummagene, which extracts columns of genes from supplementary tables. Genes are given as human symbols even where the study used another organism, and not in the table's order.

Column: 1742-4682-5-16.nxml--Codon
Caption: I accumulated the CUF data from the **1**  Pan-Genomic CUF & CUB TableGGGGGAGGTGGCGAGGAAGATGACGTGGTAGTTGTCGCGGCAGCTGCCAGGAGAAGTAGCAAGAAAAATAACATGATAATTATCACGACAACTACC
Genes (16): GAA, ITGA2B, GLS, GGCT, MPG, AGA, DOCK11, ATM, GLYAT, GUCY2C, GCA, GGT1, GCG, AGT, SERPINA1, QPCT
